Paper: PMC9013344
Source: Rummagene, which extracts columns of genes from supplementary tables. Genes are given as human symbols even where the study used another organism, and not in the table's order.

Column: 18_2022_Article_4278.nxml--Receptor
Caption: natural ligands for TGR5, but the receptor also responds to CDCA and CA [73, 7**4**]  Bile acid receptors, their ligands and connected cancersGPBAR1 (TGR5)S1PR2CHRM2, CHRM3FXRPXRCARVDRLXR α/βSHP
Genes (5): NR0B2, NR1H4, NR1I2, S1PR2, VDR
